Paper: PMC11634776
Gene lists read by software from the paper's tables and supplementary files (Rummagene). Names were converted to human gene symbols, whatever the organism studied; row order is not kept.

Column: 44161_2024_562_MOESM3_ESM.xlsx-Human_Orthologue_for_ClueGO-Unnamed_2
Genes (691): A4GALT, ABCC1, ABCC9, ABHD8, ABI3BP, ACE, ACTG2, ACTN4, ACYP1, ADAM10, ADAM15, ADAMTS10, ADAMTS2, ADCY7, ADM, AHNAK2, AIG1, AK1, AK3, ALCAM, ALG14, AMOTL2, ANAPC7, ANGPTL2, ANKH, ANLN, ANXA2, AP3M1, AQP1, ARAF, ARHGDIB, ARPC5, ARPC5L, ARRDC3, ART3, ASB2, ASB8, ASPH, ATF3, ATF5, ATOH8, ATP1A2, ATP1B1, B4GALT1, BAG2, BBLN, BCL2L1, BDH1, BEX4, BICD2, BIN1, BMP1, BMP3, BOLA1, BPNT2, BRD2, BRD7, BRIP1, BTG1, BTG2, BUD31, C19orf25, C1QTNF2, C1R, C1S, C1orf198, CALU, CAMK2G, CAT, CAV3, CBR1, CCDC42, CCDC9B, CCN1, CCN2, CCN3, CCN5, CCNL1, CD164, CD200, CD302, CD59, CD74, CDC42EP3, CDH13, CDIPT, CDKN1A, CDO1, CEBPB, CEBPD, CEP20, CFAP298, CGGBP1, CITED2, CLCN3, CLIP4, CMTM7, CNDP1, COL14A1, COL15A1, COL1A1, COL1A2, COL3A1, COL4A5, COL4A6, COL5A1, COL5A2, COL6A1, COL6A2, COL6A3, COLGALT1, COMTD1, CORO1C, COX18, COX20, CPED1, CPNE8, CPPED1, CREB3L1, CREB5, CRIM1, CRISPLD2, CRTAP, CSRNP1, CSTF3, CTNNA3, CTNNB1, CTSB, CTSC, CTSH, CUTA, CXCL12, CXXC1, CYB561, CYB5B, CYBA, CZIB, DBI, DBN1, DCN, DDIT3, DDOST, DDR2, DDX17, DDX3X, DHRS3, DHRS7, DIABLO, DKK3, DLGAP1, DNLZ, DSP, DUSP1, DYNLRB1, EBF1, EBPL, ECM1, EEF2, EFEMP2, EGLN1, EGR1, EHD1, EIF3J, ELN, EMC6, EMC8, EMD, EML2, EMP3, ENDOD1, ENPEP, ENPP5, EPAS1, EPB41, ERG28, ERH, ESYT2, F2R, FABP3, FAM13C, FAM162A, FAM241A, FAM81A, FBLN1, FBLN5, FBN1, FBXL22, FDPS, FEZ2, FGFRL1, FHL1, FHL2, FIBIN, FIS1, FKBP10, FKBP7, FKBP9, FLNC, FMO2, FN1, FNDC3B, FOS, FOSB, FOXO1, FRZB, FSTL1, FTL, FUBP1, FZD2, GAA, GADD45B, GADD45G, GALNT16, GAMT, GAS1, GAS6, GATAD1, GCNT2, GGCX, GJA1, GLRX, GNE, GNS, GOLGB1, GPC3, GPX7, GRN, GSN, GSTM3, GSTT1, GSTT2, GUSB, GXYLT2, H1-0, H1-2, H2AX, H2AZ1, HACD4, HAGHL, HAX1, HBEGF, HEBP1, HES1, HEXA, HEXB, HEYL, HIF1A, HIP1, HK2, HLA-A, HMGB2, HMGCS1, HMGCS2, HMGN1, HMGN2, HNRNPH3, HRCT1, HSD17B8, HSF2, HSPA14, HSPA1A, HSPA1B, HSPA2, HSPB1, HSPB6, HSPB8, HTRA1, HTRA3, HYOU1, ID1, ID2, ID3, ID4, IDI1, IER2, IER3, IER5, IER5L, IFRD1, IGF1R, IGSF8, IGSF9B, IKBIP, IMPA1, INAFM2, INSIG1, IRF1, IRF2BP2, ITFG1, ITGA5, ITGA9, ITGB3, ITIH4, JUN, JUNB, JUND, KCMF1, KCNJ15, KDELR3, KDSR, KIAA1143, KIAA1671, KLF15, KLF2, KLF3, KLF4, KLF6, KLF7, KLHL24, LAMC1, LAMP1, LAPTM4A, LAPTM4B, LARS2, LBH, LDB2, LGMN, LGR6, LIMD1, LMCD1, LOXL1, LOXL3, LRATD1, LRCH1, LRP1, LRRC17, LSM2, LTBP1, LTBP3, LTBR, LUM, LYSMD2, MACO1, MACROH2A2, MAFF, MAFK, MAGOHB, MAP3K7CL, MAP7D2, MARK1, MARVELD1, MCL1, MECP2, MED31, MED7, MEF2C, MERTK, METTL1, MFAP4, MFAP5, MFHAS1, MGP, MGST1, MIEN1, MMD, MMP17, MMP23B, MN1, MOB2, MORF4L2, MRGPRF, MRPL17, MRPL27, MRPL36, MRPL41, MRPL50, MRPS28, MRPS34, MRPS6, MSMO1, MSRB1, MT1F, MT2A, MTSS1, MTUS1, MTX2, MXRA7, MYC, MYDGF, MYLK4, NAA38, NAXE, NCAM1, NCS1, NDRG1, NDUFA8, NDUFAF4, NDUFB2, NDUFS4, NDUFV2, NDUFV3, NEMF, NES, NEXN, NFIX, NFKBIA, NFKBIZ, NKD1, NME1, NME2, NPAS2, NPDC1, NPR1, NPY1R, NQO1, NR1D1, NR4A1, NTN1, NUCB1, NUCB2, NUDT18, NXF1, NXN, OGDH, OLFML2B, OMD, OPTC, OSBPL3, OSBPL9, OSR1, OSTC, OTUD1, P3H3, P4HA2, P4HTM, PACSIN2, PALLD, PALM, PAM, PAMR1, PARP3, PCGF5, PCOLCE2, PCP4L1, PDE1A, PDE4B, PDGFRB, PDGFRL, PDLIM3, PDLIM4, PFN1, PFN2, PHLDA1, PHLDB2, PHYH, PI15, PID1, PIGP, PIGT, PIGX, PIGY, PIM1, PIM3, PKD2, PKIG, PLGRKT, PLN, PLPP1, PLVAP, PLXDC2, PMEPA1, PMP22, PNCK, PNPLA2, PNRC1, PODXL2, POLR2D, POLR2I, POLR2L, PON3, POSTN, PPDPF, PPIC, PPIL3, PPP1R12C, PPP1R15A, PRAF2, PRDM6, PRELP, PREX2, PRKAB2, PRKCD, PRKD3, PRKG1, PRNP, PRPS2, PRRX1, PRSS23, PSAP, PSMD14, PTH1R, PTPRS, PXDC1, QDPR, QPCT, RAB34, RAB3A, RALY, RAMP1, RASAL2, RASL11A, RASL12, RBMXL1, RBPJ, RC3H2, RCN1, RDM1, RFTN2, RGS4, RGS5, RGS7BP, RHOQ, RNASET2, RND3, RNF19A, ROCK1, ROMO1, RPL10A, RPL7L1, RPS27L, RSRP1, S100A10, S100A16, SAMD1, SBDS, SBNO2, SC5D, SCARA3, SCARB2, SCPEP1, SDC2, SDHAF1, SDHAF4, SEC11C, SEC24D, SEC61B, SELENOM, SELENOP, SEMA3C, SEMA3D, SEPTIN11, SEPTIN9, SERPINE2, SERPINH1, SERTAD1, SETD7, SF3B6, SFRP1, SGCD, SGCG, SGK1, SH3BGR, SH3PXD2A, SHISA4, SLBP, SLC22A1, SLC22A3, SLC25A23, SLC35B1, SLC38A1, SLC38A2, SLC39A1, SLC66A3, SLC75A1, SLIRP, SMAD6, SMAD7, SMARCA2, SMIM20, SMIM3, SMIM5, SMIM8, SMOC1, SNRK, SNRPE, SNX2, SNX5, SOCS2, SOCS3, SOD3, SORBS1, SORBS2, SORL1, SPARC, SPRY1, SRA1, SRP19, SRSF1, SRSF5, SRSF6, SSR1, SSR2, ST3GAL2, ST3GAL4, STIMATE, STK17B, STMP1, STUM, SUB1, SULF2, SURF2, SYNPO2, TAF10, TAGLN2, TANC2, TANK, TAPBP, TCAP, TCEA3, TCEAL1, TCEAL3, TEN1, TERF2IP, TES, TESC, TGFB3, THBD, TIMP2, TIMP3, TLN1, TMCC3, TMED1, TMED3, TMEM128, TMEM132A, TMEM141, TMEM14C, TMEM176B, TMEM18, TMEM219, TMEM230, TMEM258, TMEM38B, TMEM50B, TMEM70, TMEM9, TMEM98, TMOD1, TMT1A, TMX2, TNNT2, TNXB, TOB1, TOB2, TOR1AIP2, TP53INP1, TPD52, TPST1, TRAPPC1, TRIM8, TRNAU1AP, TSC22D1, TSLIG1, TSPAN7, TTLL7, TWIST1, TWSG1, TXNIP, TZMP1, UBALD2, UBB, UBE2E3, UBL5, UCHL1, UNC119, UQCC2, UQCRQ, USP53, VAMP3, VAMP5, VCAN, VGLL3, WFS1, WIF1, WIPF1, WTIP, XK, XPNPEP1, XPO1, ZBTB16, ZC2HC1A, ZCCHC14, ZCCHC17, ZCCHC24, ZDHHC4, ZFP36, ZFP36L2, ZHX3, ZNF260, ZNF322, ZNF414

Column: 44161_2024_562_MOESM3_ESM.xlsx-Human_Orthologue_for_ClueGO-Unnamed_3
Genes (686): A4GALT, ABCC1, ABCC9, ABHD8, ABI3BP, ACE, ACTG2, ACTN4, ACYP1, ADAM10, ADAM15, ADAMTS10, ADAMTS2, ADCY7, ADM, AHNAK2, AIG1, AK1, AK3, ALCAM, ALG14, AMOTL2, ANAPC7, ANGPTL2, ANKH, ANLN, ANXA2, AP3M1, AQP1, ARAF, ARHGDIB, ARPC5, ARPC5L, ARRDC3, ART3, ASB2, ASB8, ASPH, ATF3, ATF5, ATOH8, ATP1A2, ATP1B1, B4GALT1, BAG2, BBLN, BCL2L1, BDH1, BEX4, BICD2, BIN1, BMP1, BMP3, BOLA1, BPNT2, BRD2, BRD7, BRIP1, BTG1, BTG2, BUD31, C19orf25, C1QTNF2, C1R, C1S, C1orf198, CALU, CAMK2G, CAT, CAV3, CBR1, CCDC42, CCDC9B, CCN1, CCN2, CCN3, CCN5, CCNL1, CD164, CD200, CD302, CD59, CD74, CDC42EP3, CDH13, CDIPT, CDKN1A, CDO1, CEBPB, CEBPD, CEP20, CFAP298, CGGBP1, CITED2, CLCN3, CLIP4, CMTM7, CNDP1, COL14A1, COL15A1, COL1A1, COL1A2, COL3A1, COL4A5, COL4A6, COL5A1, COL5A2, COL6A1, COL6A2, COL6A3, COLGALT1, COMTD1, CORO1C, COX18, COX20, CPED1, CPNE8, CPPED1, CREB3L1, CREB5, CRIM1, CRISPLD2, CRTAP, CSRNP1, CSTF3, CTNNA3, CTNNB1, CTSB, CTSC, CTSH, CUTA, CXCL12, CXXC1, CYB561, CYB5B, CYBA, CZIB, DBI, DBN1, DCN, DDIT3, DDOST, DDR2, DDX17, DDX3X, DHRS3, DHRS7, DIABLO, DKK3, DLGAP1, DNLZ, DSP, DUSP1, DYNLRB1, EBF1, EBPL, ECM1, EEF2, EFEMP2, EGLN1, EGR1, EHD1, EIF3J, ELN, EMC6, EMC8, EMD, EML2, EMP3, ENDOD1, ENPEP, ENPP5, EPAS1, EPB41, ERG28, ERH, ESYT2, F2R, FABP3, FAM13C, FAM162A, FAM241A, FAM81A, FBLN1, FBLN5, FBN1, FBXL22, FDPS, FEZ2, FGFRL1, FHL1, FHL2, FIBIN, FIS1, FKBP10, FKBP7, FKBP9, FLNC, FMO2, FN1, FNDC3B, FOS, FOSB, FOXO1, FRZB, FSTL1, FTL, FUBP1, FZD2, GAA, GADD45B, GADD45G, GALNT16, GAMT, GAS1, GAS6, GATAD1, GCNT2, GGCX, GJA1, GLRX, GNE, GNS, GOLGB1, GPC3, GPX7, GRN, GSN, GSTM3, GSTT2, GUSB, GXYLT2, H1-0, H1-2, H2AX, H2AZ1, HACD4, HAGHL, HAX1, HBEGF, HEBP1, HES1, HEXA, HEXB, HEYL, HIF1A, HIP1, HK2, HLA-A, HMGB2, HMGCS1, HMGCS2, HMGN1, HMGN2, HNRNPH3, HRCT1, HSD17B8, HSF2, HSPA14, HSPA1A, HSPA1B, HSPA2, HSPB1, HSPB6, HSPB8, HTRA1, HTRA3, HYOU1, ID1, ID2, ID3, ID4, IDI1, IER2, IER3, IER5, IER5L, IFRD1, IGF1R, IGSF8, IGSF9B, IKBIP, IMPA1, INAFM2, INSIG1, IRF1, IRF2BP2, ITFG1, ITGA5, ITGA9, ITGB3, ITIH4, JUN, JUNB, JUND, KCMF1, KCNJ15, KDELR3, KDSR, KIAA1143, KIAA1671, KLF15, KLF2, KLF3, KLF4, KLF6, KLF7, KLHL24, LAMC1, LAMP1, LAPTM4A, LAPTM4B, LARS2, LBH, LDB2, LGMN, LGR6, LIMD1, LMCD1, LOXL1, LOXL3, LRATD1, LRCH1, LRP1, LRRC17, LSM2, LTBP1, LTBP3, LTBR, LUM, LYSMD2, MACO1, MACROH2A2, MAFF, MAFK, MAGOHB, MAP3K7CL, MAP7D2, MARK1, MARVELD1, MCL1, MECP2, MED31, MED7, MEF2C, MERTK, METTL1, MFAP4, MFAP5, MFHAS1, MGP, MGST1, MIEN1, MMD, MMP17, MMP23B, MN1, MOB2, MORF4L2, MRGPRF, MRPL17, MRPL27, MRPL36, MRPL41, MRPL50, MRPS28, MRPS34, MRPS6, MSMO1, MSRB1, MT1F, MT2A, MTSS1, MTUS1, MTX2, MXRA7, MYC, MYDGF, MYLK4, NAA38, NAXE, NCAM1, NCS1, NDRG1, NDUFA8, NDUFAF4, NDUFB2, NDUFS4, NDUFV2, NDUFV3, NEMF, NES, NEXN, NFIX, NFKBIA, NFKBIZ, NKD1, NME1, NME2, NPAS2, NPDC1, NPR1, NPY1R, NQO1, NR1D1, NR4A1, NTN1, NUCB1, NUCB2, NUDT18, NXF1, NXN, OGDH, OLFML2B, OMD, OPTC, OSBPL3, OSBPL9, OSR1, OTUD1, P3H3, P4HA2, P4HTM, PACSIN2, PALLD, PALM, PAM, PAMR1, PARP3, PCGF5, PCOLCE2, PCP4L1, PDE1A, PDE4B, PDGFRB, PDGFRL, PDLIM3, PDLIM4, PFN1, PFN2, PHLDA1, PHLDB2, PHYH, PI15, PID1, PIGP, PIGT, PIGX, PIGY, PIM1, PIM3, PKD2, PKIG, PLGRKT, PLN, PLPP1, PLVAP, PLXDC2, PMEPA1, PMP22, PNCK, PNPLA2, PNRC1, PODXL2, POLR2D, POLR2I, POLR2L, PON3, POSTN, PPDPF, PPIC, PPIL3, PPP1R12C, PPP1R15A, PRAF2, PRDM6, PRELP, PREX2, PRKAB2, PRKCD, PRKD3, PRKG1, PRNP, PRPS2, PRRX1, PRSS23, PSAP, PSMD14, PTH1R, PTPRS, PXDC1, QDPR, QPCT, RAB34, RAB3A, RALY, RAMP1, RASAL2, RASL11A, RASL12, RBMXL1, RBPJ, RC3H2, RCN1, RDM1, RFTN2, RGS4, RGS5, RGS7BP, RHOQ, RNASET2, RND3, RNF19A, ROCK1, ROMO1, RPL10A, RPL7L1, RPS27L, RSRP1, S100A10, S100A16, SAMD1, SBDS, SBNO2, SC5D, SCARA3, SCARB2, SCPEP1, SDC2, SDHAF1, SDHAF4, SEC11C, SEC24D, SEC61B, SELENOM, SELENOP, SEMA3C, SEMA3D, SEPTIN11, SEPTIN9, SERPINE2, SERPINH1, SERTAD1, SETD7, SF3B6, SFRP1, SGCD, SGCG, SGK1, SH3BGR, SH3PXD2A, SHISA4, SLBP, SLC22A1, SLC22A3, SLC25A23, SLC35B1, SLC38A1, SLC38A2, SLC39A1, SLC66A3, SLC75A1, SLIRP, SMAD6, SMAD7, SMARCA2, SMIM20, SMIM3, SMIM5, SMIM8, SMOC1, SNRK, SNX2, SNX5, SOCS2, SOCS3, SOD3, SORBS1, SORBS2, SORL1, SPARC, SPRY1, SRA1, SRP19, SRSF1, SRSF5, SRSF6, SSR1, SSR2, ST3GAL2, ST3GAL4, STIMATE, STK17B, STMP1, STUM, SUB1, SULF2, SURF2, SYNPO2, TAF10, TAGLN2, TANC2, TANK, TAPBP, TCAP, TCEA3, TCEAL1, TCEAL3, TEN1, TERF2IP, TES, TESC, TGFB3, THBD, TIMP2, TIMP3, TLN1, TMCC3, TMED1, TMED3, TMEM128, TMEM132A, TMEM141, TMEM14C, TMEM176B, TMEM18, TMEM219, TMEM230, TMEM258, TMEM38B, TMEM50B, TMEM70, TMEM9, TMEM98, TMOD1, TMT1A, TMX2, TNNT2, TNXB, TOB1, TOB2, TOR1AIP2, TP53INP1, TPD52, TPST1, TRAPPC1, TRIM8, TRNAU1AP, TSC22D1, TSLIG1, TSPAN7, TTLL7, TWIST1, TWSG1, TXNIP, UBALD2, UBB, UBE2E3, UCHL1, UNC119, UQCC2, UQCRQ, USP53, VAMP3, VAMP5, VCAN, VGLL3, WFS1, WIF1, WIPF1, WTIP, XK, XPNPEP1, XPO1, ZBTB16, ZC2HC1A, ZCCHC14, ZCCHC17, ZCCHC24, ZDHHC4, ZFP36, ZFP36L2, ZHX3, ZNF260, ZNF322, ZNF414

Column: 44161_2024_562_MOESM4_ESM.xlsx-Table_1-Unnamed_1
Genes (410): ABCC9, ABI3BP, ACAN, ACE, ACTA2, ACTG1, ACTG2, ACTN1, ACTN4, ACTR2, ACVRL1, ADAM9, ADAMTS10, ADAMTS2, ADAMTS9, ADGRF5, ADGRL1, AEBP1, AGRN, AGTR1, ANKRD1, AQP1, AR, ARHGDIB, ARID5B, ARRDC3, ASB2, ASPN, ATF3, ATF5, ATP1A2, ATP1B1, BAMBI, BCAR1, BDNF, BGN, BMP2, BMP3, BMP4, BMP6, BTG1, BTG2, C1QA, C1QB, CAV1, CAV2, CAV3, CAVIN1, CAVIN2, CCN1, CCN2, CCN3, CCN5, CCND1, CD36, CDH13, CDKN2D, CEBPB, CITED2, CLDN3, CLDN5, CLEC3B, CLTC, CNN1, COL15A1, COL18A1, COL1A1, COL1A2, COL3A1, COL5A2, COL6A1, COL6A2, CORIN, CREB5, CREBBP, CRIM1, CRIP2, CSK, CSPG4, CSRNP1, CSRP2, CTTN, CTTNBP2, CXCL12, DCN, DDIT3, DDR2, DPYSL2, DSTN, DUSP1, EBF1, ECM1, EDN1, EDNRA, EDNRB, EFEMP2, EFNA5, EGR1, ELN, ENG, ENPEP, ENPP2, EPHA3, F11R, F2R, FBLIM1, FBLN1, FBLN5, FBN1, FBXL22, FBXO32, FERMT3, FGF1, FGF2, FHL1, FHL2, FIBIN, FILIP1L, FKBP1A, FLNA, FLNC, FMO2, FMOD, FN1, FOS, FOSB, FRMD5, FSTL1, FXR1, GADD45A, GADD45B, GADD45G, GAS1, GAS6, GATA4, GATA6, GATAD1, GDF10, GDF15, GDF6, GJA1, GPC3, GPC6, GSTT1, GXYLT2, HBEGF, HES1, HEY1, HEY2, HEYL, HIP1, HMGN3, HMMR, HSPA1A, HSPA1B, HSPA5, HSPB6, HSPD1, HSPG2, HTRA1, HTRA3, ID1, ID2, ID3, IER2, IER3, IER5, IFRD1, IGF1, IGFBP2, IGFBP4, IL1B, INHBA, IRF1, IRF3, ISL1, ITGA1, ITGA10, ITGA6, ITGA7, ITGA8, ITGA9, ITGB1, ITGB3, ITGB5, ITGB6, ITGB7, JAG1, JAG2, JMJD6, JUN, JUNB, JUND, KCNA5, KCNJ15, KLF2, KLF4, KLF7, KLF9, LAMC3, LGMN, LGR6, LIMS1, LIMS2, LMCD1, LMOD1, LOX, LOXL1, LRP1, LRRC10B, LTBP1, LTBP2, LTBP3, LTBP4, LUM, LY6S, MAFF, MAFK, MAP1LC3A, MAP2K6, MAP3K4, MAPK1, MBNL1, MCAM, MCL1, MEF2C, MFAP4, MFAP5, MGP, MIB1, MMP12, MMP15, MMP17, MMP2, MMP9, MSN, MYC, MYH10, MYH11, MYLK, MYLK4, MYOCD, NCAM1, NEDD9, NFKBIA, NKD1, NOTCH1, NOTCH2, NOTCH3, NOTCH4, NOX4, NPNT, NPR1, NR1D1, NR3C2, NR4A1, NR4A2, NRP1, OGN, OPTC, OSR1, P3H3, PACSIN2, PALLD, PARVB, PCDH9, PCGF5, PDCD4, PDCL3, PDE3A, PDGFA, PDGFB, PDGFRB, PDLIM1, PDLIM3, PDLIM4, PECAM1, PFN1, PGAM2, PIEZO1, PIEZO2, PIK3R1, PIM1, PIM3, PKIG, PLCB4, PLXNA4, PMEPA1, PNRC1, PNRC2, POSTN, PPP1CB, PPP1R12A, PPP1R12B, PPP1R14A, PPP1R15A, PRDM6, PRDX1, PSD, PTGES3, PTK2, PTPRZ1, PXN, RAC2, RACK1, RALBP1, RASD1, RBM38, RBP4, RCAN1, RGS2, RGS3, RGS4, RGS5, RGS7BP, RHEB, RHOA, RHOB, ROCK1, ROCK2, SBNO2, SCUBE3, SCX, SDC4, SELENOM, SEMA3C, SEMA3D, SERPINE1, SERPINF1, SERPING1, SERPINH1, SFRP2, SGK1, SH3BGR, SH3PXD2A, SIRT1, SKI, SKIL, SLC38A2, SMAD2, SMAD3, SMAD4, SMAD6, SMAD7, SMARCA5, SMTN, SNCG, SOD3, SORBS1, SOST, SOX4, SOX9, SPARC, SPARCL1, SPP1, SVIL, TAGLN, TAGLN2, TBX1, TCF15, TCF21, TES, TESC, TGFB1, TGFB1I1, TGFB2, TGFB3, TGFBR1, TGFBR2, TGFBR3, THBD, THBS1, TIMP2, TIMP3, TLN1, TMEM215, TMEM47, TNC, TNFRSF11B, TNNT2, TNS1, TNXB, TSPAN7, TTLL7, TWIST1, TXNIP, UBE2D3, VAPA, VASN, VCAM1, VCAN, VCL, VIM, VWA1, WFDC1, WIF1, WNT1, WNT16, WWP2, XDH, YAP1, YES1, YWHAH, YWHAQ, ZBTB16, ZEB1, ZFP36, ZMIZ1, ZNF148, ZYX

Column: 44161_2024_562_MOESM8_ESM.xlsx-Humam_Orthologue_Coversion-Unnamed_2
Genes (188): ABHD2, ACE, ADAM33, ADAMTS1, ADCY1, AEBP1, ALCAM, ANKRD1, ANO1, ANTXR2, APBB2, APOE, AQP1, ASPN, BDNF, BEX4, BMP2, C1R, C1S, CCDC141, CCDC3, CD302, CD34, CDH13, CDKL5, CDKN1A, CDKN2C, CDO1, CELF2, CFH, CHD3, CITED2, CKB, CLMB, COBLL1, COL15A1, COL18A1, COL4A6, COL8A1, CORIN, CP, CPE, CPXM2, CREB5, CRIM1, CRIP1, CTSH, CXCL1, DCN, DENND2B, DGKB, DSP, ELN, EMB, ENPEP, EPAS1, EPB41, ESAM, FHL2, GABRA3, GADD45B, GALNT16, GATA4, GGA2, GJA1, GJA4, GNG11, GSN, GXYLT2, HES1, HEXIM1, HMGB2, HOXA3, HOXB2, IGFBP4, IGFBP5, IGSF9B, IRF1, ITGA9, ITPK1, LGR6, LIMCH1, LPL, LRRC17, LUM, LXN, METTL24, MFAP4, MGAT4A, MLF1, MRPS6, MSX1, MTSS1, MUSTN1, MYH10, MYLK4, NAALAD2, NAPEPLD, NAV2, NCAM1, NDN, NDRG1, NOTCH3, NPNT, NPR1, NR2F2, NR4A2, NRTN, NTN4, NUPR1, OSBPL3, OSR1, PALLD, PAM, PAMR1, PARM1, PCDH7, PCOLCE, PCP4L1, PDE1A, PDLIM4, PGAM2, PKP4, PLAAT3, PLK2, PLN, PNP, POSTN, PPP1R10, PRDM6, PRRX1, PTP4A3, PTPRZ1, RAPH1, RARRES1, RASD1, RGS4, RHOBTB1, RPA1, SCUBE3, SEMA3B, SEMA3D, SEMA3F, SEPTIN11, SERPINF1, SERPINI1, SERTAD1, SGCD, SGCG, SHISA4, SKAP2, SLC24A3, SLC43A3, SLC5A3, SMIM3, SNCG, SOD3, SORBS1, SORBS2, SOST, ST3GAL5, SUCLG2, SUSD2, SYNM, TBX2, TBX20, TES, TESC, TGFB3, THBS1, THSD4, TMEM176A, TMEM176B, TMEM204, TMEM215, TMEM51, TNFRSF11B, TNNT2, TPD52L1, TRIM2, TSC22D3, TSPAN5, TUBA1C, WNT16, WSCD2, WWP2, XPR1, ZEB2

Column: 44161_2024_562_MOESM8_ESM.xlsx-Humam_Orthologue_Coversion-Unnamed_3
Genes (185): ABHD2, ACE, ADAM33, ADAMTS1, ADCY1, AEBP1, ALCAM, ANKRD1, ANO1, ANTXR2, APBB2, APOE, AQP1, ASPN, BDNF, BEX4, BMP2, C1R, C1S, CCDC141, CCDC3, CD302, CD34, CDH13, CDKL5, CDKN1A, CDKN2C, CDO1, CELF2, CHD3, CITED2, CKB, CLMB, COBLL1, COL15A1, COL18A1, COL4A6, COL8A1, CORIN, CP, CPE, CPXM2, CREB5, CRIM1, CRIP1, CTSH, DCN, DENND2B, DGKB, DSP, ELN, EMB, ENPEP, EPAS1, EPB41, ESAM, FHL2, GABRA3, GADD45B, GALNT16, GATA4, GGA2, GJA1, GJA4, GNG11, GSN, GXYLT2, HES1, HEXIM1, HMGB2, HOXA3, HOXB2, IGFBP4, IGFBP5, IGSF9B, IRF1, ITGA9, ITPK1, LGR6, LIMCH1, LPL, LRRC17, LUM, LXN, METTL24, MFAP4, MGAT4A, MLF1, MRPS6, MSX1, MTSS1, MUSTN1, MYH10, MYLK4, NAALAD2, NAPEPLD, NAV2, NCAM1, NDN, NDRG1, NOTCH3, NPNT, NPR1, NR2F2, NR4A2, NRTN, NTN4, NUPR1, OSBPL3, OSR1, PALLD, PAM, PAMR1, PARM1, PCDH7, PCOLCE, PCP4L1, PDE1A, PDLIM4, PGAM2, PKP4, PLAAT3, PLK2, PLN, PNP, POSTN, PPP1R10, PRDM6, PRRX1, PTP4A3, PTPRZ1, RAPH1, RARRES1, RASD1, RGS4, RHOBTB1, RPA1, SCUBE3, SEMA3B, SEMA3D, SEMA3F, SEPTIN11, SERPINF1, SERPINI1, SERTAD1, SGCD, SGCG, SHISA4, SKAP2, SLC24A3, SLC43A3, SLC5A3, SMIM3, SNCG, SOD3, SORBS1, SORBS2, SOST, ST3GAL5, SUCLG2, SUSD2, SYNM, TBX2, TBX20, TES, TGFB3, THBS1, THSD4, TMEM176A, TMEM176B, TMEM204, TMEM215, TMEM51, TNFRSF11B, TNNT2, TPD52L1, TRIM2, TSC22D3, TSPAN5, TUBA1C, WNT16, WSCD2, WWP2, XPR1, ZEB2

Column: 44161_2024_562_MOESM9_ESM.xlsx-hVSMC1_vs_hVSMC2_LDS_ClueGO-HUMAN_TRANSCRIPTS_USED_FOR_CLUEGO_ANALYSIS
Genes (328): A1BG, ABCC9, ACADL, ADAMTS1, ADAMTS4, ADAMTS5, ADCY3, ADGRA2, ADGRF5, ADGRL3, ADISSP, ADRA2A, ADSS1, AFDN, AGT, AGTR1, AKR1C2, ALCAM, ALDH1B1, ANGPT2, ANGPTL4, ANKRD29, ANXA3, APOE, APOL6, APOLD1, AQP1, ARHGAP15, ARHGAP42, ATF3, ATP1B2, ATRNL1, AVPR1A, BASP1, BEX5, BHLHE41, BMP2, BTC, BTG2, C5orf46, C7, CALCRL, CAVIN2, CCDC102B, CCL19, CCL2, CCL21, CCL8, CCN5, CD200, CD36, CDH13, CDH2, CDH6, CEBPD, CES1, CFD, CHRD, CHRDL1, CIMAP1B, CLMN, CLMP, CLSTN2, CLU, CNGA1, CNTN1, COL13A1, COL21A1, COL25A1, COL4A4, COL5A3, COL8A1, COL8A2, COLEC11, COX4I2, COXFA4L2, CPM, CPXM2, CRISPLD1, CRISPLD2, CSF1, CSRNP1, CSRNP3, CST6, CTHRC1, CTSC, CXCL12, CYGB, CYP7B1, CYTL1, DMKN, DOCK8, DUSP26, EBF2, ECRG4, EDNRA, EDNRB, EFEMP1, EGFLAM, EGR1, ENPEP, EPHA3, EPHX1, ERBB4, ERG, ESAM, FABP4, FABP5, FAM13C, FAM162B, FAM180A, FBLN5, FBXL13, FGF10, FGF7, FGL2, FHL5, FIBIN, FN1, FOS, FOSB, FRMD3, FRMD4B, FXYD6, GADD45B, GALNT16, GASK1B, GFRA1, GGT5, GJA1, GJA4, GRIA2, GRIN2A, GSG1L, GUCY1A2, GUCY1B1, GXYLT2, HAND2, HAPLN1, HES4, HGF, HIC1, HMCN1, HOPX, HRC, HRCT1, HSPB7, IFITM1, IGFBP2, IGFBP4, IGFBP5, IL13RA2, IL32, IL6, ISYNA1, ITGA10, ITGA11, ITGA8, ITGBL1, JUN, JUNB, KCNE4, KCNJ8, KCNK15, KCNK6, KLHL23, KRT18, LAMA3, LAMA4, LGI4, LIMCH1, LIN7A, LMO7, LPAR1, LTBP1, LTBP2, MAFB, MDK, MEOX2, MFAP2, MGP, MMP2, MOCS1, MRAP2, MRC2, MT1A, MT1E, MT1F, MT1M, MT2A, MTUS2, MYC, MYEF2, MYH10, MYOZ2, NCKAP5, NEURL1B, NFASC, NFIL3, NGFR, NID1, NOTCH3, NOX4, NPR1, NPTX2, NPY1R, NR2F2, NR4A1, NR4A2, NR4A3, NRARP, NRIP2, NRP1, NT5DC2, NTRK2, OAF, OCIAD2, OGN, OMD, OSR1, PAG1, PAM, PCDH11X, PCDH7, PCOLCE2, PDE8B, PDGFD, PDGFRA, PDK4, PEAR1, PERP, PFKFB3, PGF, PHLDA1, PHLDA2, PID1, PLAC9, PLAU, PLPPR4, PLTP, PLXDC2, PODN, PODXL2, PPARG, PRKAR2B, PROCR, PRUNE2, PTGER1, PTGIS, RALGPS2, RAMP1, RASD1, RBM24, RBPMS2, RCSD1, RERGL, RGS16, RGS6, RGS7BP, RHOD, RTN1, SCN3A, SCN4B, SCRG1, SCX, SEMA3C, SEMA3D, SEMA5A, SERPINF1, SFRP1, SGCD, SH3BP2, SH3KBP1, SHTN1, SLC22A3, SLC2A3, SLC41A2, SLC7A2, SLIT3, SNAI2, SNRK, SOCS3, SOST, SOX13, SPINT2, SPRY2, SRPX, SSTR2, ST6GAL2, STEAP4, SUCNR1, SUGCT, SUSD2, SYTL2, TAFA5, TBX2, TBX3, TBXA2R, TC2N, TCEAL2, TCF21, TCIM, TFPI2, THBS1, THBS2, THRB, THY1, TIMP3, TLE2, TLN2, TMEM176A, TMEM176B, TNC, TNFRSF11B, TP53I11, TPH1, TPPP3, TRIM36, TSPAN2, TSTD1, TYMP, UCHL1, VCAN, WNT6, ZEB2, ZFP36, ZNF331, ZNF385D
